Paper: PMC11657699
Source: Rummagene, which extracts columns of genes from supplementary tables. Genes are given as human symbols even where the study used another organism, and not in the table's order.

Column: 13020_2024_1044_MOESM3_ESM.xlsx-Sheet1-Unnamed_3
Genes (10): ABCA1 ACAA1 ACAA2 ACACA ACACB ACE ACLY ADARB1 ADCYAP1 AGA

Column: 13020_2024_1044_MOESM3_ESM.xlsx-Sheet1-Unnamed_4
Genes (12): ABCG1 ACAA2 ACACA ACACB ACADM ACLY ACO1 ACOX1 ADCYAP1R1 ADIPOQ AFF1 B3GLCT

Column: 13020_2024_1044_MOESM3_ESM.xlsx-Sheet1-Unnamed_5
Genes (12): ACAA2 ACAD10 ACLY ACO2 ACOX1 ACSL1 ADIPOQ ADRB2 AEBP1 AGT AK2 B3GNT2

Column: 13020_2024_1044_MOESM3_ESM.xlsx-Sheet1-Unnamed_6
Genes (12): ACAD11 ACOX1 ACOX3 ACSL4 ADIPOR1 AGL AGT AKR1D1 AKT1 AKT2 AMPD3 B3GNT3

Column: 13020_2024_1044_MOESM3_ESM.xlsx-Sheet1-Unnamed_7
Genes (12): ACAD9 ACSL1 ACSL5 ADIPOQ ADIPOR2 AKT2 ALDOA ANGPTL4 ANKRA2 AQP2 AXIN1 B3GNT8

Column: 13020_2024_1044_MOESM3_ESM.xlsx-Sheet1-Unnamed_8
Genes (12): ACADM ACSL3 ACSM3 ADIPOR1 ADRB1 AKT3 ALDOC ANXA4 APOA1 B4GALT1 BMP2 CCL5

Column: 13020_2024_1044_MOESM3_ESM.xlsx-Sheet1-Unnamed_9
Genes (12): ACADS ACSL4 ADIPOR1 ADIPOR2 AGRP ANG APOA2 AQP1 B4GALT2 BMP4 BPGM CCR2

Column: 13020_2024_1044_MOESM3_ESM.xlsx-Sheet1-Unnamed_10
Genes (12): ACADSB ACSL5 ADIPOR2 AKT3 APOB ARAF ARID5B ATRN B4GALT3 BMP7 CD28 CS

Column: 13020_2024_1044_MOESM3_ESM.xlsx-Sheet1-Unnamed_11
Genes (12): ACADVL ADIPOQ AKT1 ALOX5 APOC3 ASPH B4GALT5 BCL2L1 BDNF CCND1 CEACAM1 DLAT

Column: 13020_2024_1044_MOESM3_ESM.xlsx-Sheet1-Unnamed_12
Genes (12): ACAT1 ANGPTL4 APOA1 APOD APOE ATF4 BRAF C1GALT1 C3 CDK4 CEBPA DLD

Column: 13020_2024_1044_MOESM3_ESM.xlsx-Sheet1-Unnamed_13
Genes (12): ACAT2 APOA1 APOB APOE BCL6 C1GALT1C1 CALCR CAP1 CASP1 CDKN1A CTLA4 DLST

Column: 13020_2024_1044_MOESM3_ESM.xlsx-Sheet1-Unnamed_14
Genes (12): ACOT1 APOA5 APOC3 APOF BMPER CBL CCL2 CDKN1B CLPS DUSP4 EDEM1 ENO1

Column: 13020_2024_1044_MOESM3_ESM.xlsx-Sheet1-Unnamed_15
Genes (11): ACOT7 APOC3 APOE APOL1 CALCR CCR4 CEBPA CNR1 EDEM2 ENO2 ENPP1

Column: 13020_2024_1044_MOESM3_ESM.xlsx-Sheet1-Unnamed_16
Genes (11): ACOT8 APOE APOL2 ATP5F1C CCR5 CEBPA CEBPB CNTFR EDEM3 ENO3 FBP1

Column: 13020_2024_1044_MOESM3_ESM.xlsx-Sheet1-Unnamed_17
Genes (12): ACOT9 CASP3 CCR6 CD36 CDH13 CEBPB CEBPD CPD DOK1 FBP1 FOXC2 FUCA1

Column: 13020_2024_1044_MOESM3_ESM.xlsx-Sheet1-Unnamed_18
Genes (11): ACOX1 CD36 CEL CFD CHD9 COL4A2 CPE DOK2 FH FOXG1 FUCA2

Column: 13020_2024_1044_MOESM3_ESM.xlsx-Sheet1-Unnamed_19
Genes (11): ACOX2 CD3E CEBPB CLU CNBP CREB1 CRHR1 DOK3 FOXP3 G6PC1 POFUT4

Column: 13020_2024_1044_MOESM3_ESM.xlsx-Sheet1-Unnamed_20
Genes (12): ACOX3 CEBPA CNBP COLEC12 CPT1A CREB3 DDIT3 DRD1 DUSP14 FUT8 G6PC1 G6PC3

Column: 13020_2024_1044_MOESM3_ESM.xlsx-Sheet1-Unnamed_21
Genes (11): ACSL1 CHUK CPT1A CPT1B CREB3L4 CXCL16 DKK1 DRD2 EIF2B1 G6PD GALNT1

Column: 13020_2024_1044_MOESM3_ESM.xlsx-Sheet1-Unnamed_22
Genes (11): ACSL3 CCN2 CNBP CPT2 CYB5R3 DLK1 EIF4EBP1 GAL GALM GALNT10 GLP1R

Column: 13020_2024_1044_MOESM3_ESM.xlsx-Sheet1-Unnamed_23
Genes (12): ACSL4 CREB1 CRLF2 CYB561 CYP11A1 DGAT2 E2F1 ERCC1 GALNT11 GBE1 GH1 GPD1

Column: 13020_2024_1044_MOESM3_ESM.xlsx-Sheet1-Unnamed_24
Genes (12): ACSL5 CREBBP CS CYP39A1 DDIT4 EGR2 FABP1 FASN GALNT12 GH2 GPI GSK3B

Column: 13020_2024_1044_MOESM3_ESM.xlsx-Sheet1-Unnamed_25
Genes (12): ACSM3 CXCR3 CYP27A1 CYP51A1 DIRAS2 FABP3 FABP4 FBP1 GALNT2 GHRL GSK3A HMOX1

Column: 13020_2024_1044_MOESM3_ESM.xlsx-Sheet1-Unnamed_26
Genes (12): ALDH2 CXCR4 DGAT1 DHCR24 DUSP1 FABP5 FASN FOS GALNT3 GHSR GSK3B HNF1B

Column: 13020_2024_1044_MOESM3_ESM.xlsx-Sheet1-Unnamed_27
Genes (12): BDH1 DHCR7 ECH1 EDN1 FABP4 FAS FGF10 FRS2 GALNT4 GLP1R GYS1 HNF4A

Column: 13020_2024_1044_MOESM3_ESM.xlsx-Sheet1-Unnamed_28
Genes (11): BDH2 EHHADH ERRFI1 FASN FDFT1 FGF2 FRS3 GALNT6 GRPR GYS2 ICAM1

Column: 13020_2024_1044_MOESM3_ESM.xlsx-Sheet1-Unnamed_29
Genes (12): CPT1A EP300 FDPS FKBP5 FOXA2 FOXC2 G6PC1 GALNT7 H6PD HCRT HK2 IDE

Column: 13020_2024_1044_MOESM3_ESM.xlsx-Sheet1-Unnamed_30
Genes (11): CPT1B ETFDH FOSL2 FOXO1 GAB1 GALNT9 HDLBP HK2 HRH1 IGF1 IGFBP5

Column: 13020_2024_1044_MOESM3_ESM.xlsx-Sheet1-Unnamed_31
Genes (12): CPT1C FABP1 G6PC1 GANAB GATA2 GDPD1 GPD1 HK3 HMGCR IGF1R IKBKB IL1A

Column: 13020_2024_1044_MOESM3_ESM.xlsx-Sheet1-Unnamed_32
Genes (12): CPT2 FABP3 G6PD GATA3 GCNT1 GLUL GRB2 HMGCS1 IDH1 IKBKB IL12B IL1B

Column: 13020_2024_1044_MOESM3_ESM.xlsx-Sheet1-Unnamed_33
Genes (12): CRAT FABP4 GCNT3 GK GOT1 GSK3A HES1 IDH2 IDI1 IL18R1 IL1R1 IL4R

Column: 13020_2024_1044_MOESM3_ESM.xlsx-Sheet1-Unnamed_34
Genes (10): CROT FABP5 GLB1 GSK3B H6PD IDH3A IL1B IL4 IL6 INSR

Column: 13020_2024_1044_MOESM3_ESM.xlsx-Sheet1-Unnamed_35
Genes (12): DECR1 FABP6 GNPTAB HAS2 HK2 HMGCR IDH3B IL1R1 IL6R INPPL1 INSIG1 IRS1

Column: 13020_2024_1044_MOESM3_ESM.xlsx-Sheet1-Unnamed_36
Genes (11): DECR2 FADS2 GNPTG HNF4A HNRNPLL HRAS IDH3G IL23R INS INSIG2 IRS2

Column: 13020_2024_1044_MOESM3_ESM.xlsx-Sheet1-Unnamed_37
Genes (11): ECHS1 FGR HEXA IGF1 IGF1R IL1RN IL6 INSR JUN LCAT MDH1

Column: 13020_2024_1044_MOESM3_ESM.xlsx-Sheet1-Unnamed_38
Genes (12): CXCL8 ECI2 GK HEXB IGF2 IGFBP1 IL6 IRS1 KLF15 LDLR LEPR MDH1B

Column: 13020_2024_1044_MOESM3_ESM.xlsx-Sheet1-Unnamed_39
Genes (12): EHHADH HIF1A IGFBP1 IL1B IL6R INSR IRS2 KLF2 LDLRAP1 MAN1A1 MDH2 NMB

Column: 13020_2024_1044_MOESM3_ESM.xlsx-Sheet1-Unnamed_40
Genes (12): FABP1 IL6 ILK INS IRS1 KLF13 KLF3 LIPE MAN1A2 MAPK14 NMU OGDH

Column: 13020_2024_1044_MOESM3_ESM.xlsx-Sheet1-Unnamed_41
Genes (12): FABP3 INSL3 INSR IRS2 KLF10 KLF4 KLF9 LRP10 MAN1B1 MAPK8 NPY PC

Column: 13020_2024_1044_MOESM3_ESM.xlsx-Sheet1-Unnamed_42
Genes (12): FABP4 INSR IRS1 JAK2 LIPE LOX LPIN1 LRP12 MAN1C1 ME1 NR3C1 PCK1

Column: 13020_2024_1044_MOESM3_ESM.xlsx-Sheet1-Unnamed_43
Genes (12): FABP5 IRS1 LDLR LEPR LMNA LPL LRP6 MAN2A1 MERTK NEUROD1 NTRK2 PCK2

Column: 13020_2024_1044_MOESM3_ESM.xlsx-Sheet1-Unnamed_44
Genes (12): FABP6 IRS2 LEPR LIPE LPL LRPAP1 MAN2A2 MED1 MT1E NFKB1 NTSR1 PDHA1

Column: 13020_2024_1044_MOESM3_ESM.xlsx-Sheet1-Unnamed_45
Genes (11): FASN IRS4 LPL LRP5 MAN2B1 MBTPS1 MLYCD MT2A NRF1 PDHB POMC

Column: 13020_2024_1044_MOESM3_ESM.xlsx-Sheet1-Unnamed_46
Genes (12): GCDH JUN LTA4H MANBA MAPK1 MAPK14 MMP9 MVD NFKBIA NSF PDK1 PPARA

Column: 13020_2024_1044_MOESM3_ESM.xlsx-Sheet1-Unnamed_47
Genes (12): GK KRAS MAP2K1 MAPK8 MGAT1 MVK NCOA2 NCOA3 NR3C1 PARP1 PDK2 PPARG

Column: 13020_2024_1044_MOESM3_ESM.xlsx-Sheet1-Unnamed_48
Genes (12): GPD1 LDLR MAPK3 MGAT2 MLXIPL NCOA6 NCOR2 NPC1L1 PDCD7 PDK3 PIK3C2B PPARGC1A

Column: 13020_2024_1044_MOESM3_ESM.xlsx-Sheet1-Unnamed_49
Genes (11): GPD2 MAP2K1 MAPK9 MGAT3 MTOR NR0B2 NR1H3 PDGFRB PDK4 PIK3CD PTPN1

Column: 13020_2024_1044_MOESM3_ESM.xlsx-Sheet1-Unnamed_50
Genes (12): HADHA MAPK1 MGAT4A MTOR NDUFB6 NR1H3 NR1H4 OLR1 PDP1 PDP2 PIK3R1 RAMP3

Column: 13020_2024_1044_MOESM3_ESM.xlsx-Sheet1-Unnamed_51
Genes (12): HMGCL MGAT4B MTOR NAMPT NFKB1 NRF1 NSDHL PCK1 PDPR PER1 PPARA SIGMAR1

Column: 13020_2024_1044_MOESM3_ESM.xlsx-Sheet1-Unnamed_52
Genes (12): HMGCS1 MGAT5 NCK1 NFKBIA NR1H2 OLR1 PCK2 PER2 PFKL PPARA PPARG SORT1

Column: 13020_2024_1044_MOESM3_ESM.xlsx-Sheet1-Unnamed_53
Genes (12): LIPE MGAT5B NLRP3 NOS2 NR1H3 OSBPL1A PDPK1 PGAM2 PIK3R1 PPARD PPARGC1A SSTR2

Column: 13020_2024_1044_MOESM3_ESM.xlsx-Sheet1-Unnamed_54
Genes (12): LPL MOGS NPY NR1H4 OLR1 OSBPL5 PGK1 PLD1 PLTP PPARG PPARGC1B THRB

Column: 13020_2024_1044_MOESM3_ESM.xlsx-Sheet1-Unnamed_55
Genes (11): MCEE NAGPA PCK1 PCK2 PCSK9 PGLS PLEKHF1 PPARA PPARGC1A PRKAA1 TNF

Column: 13020_2024_1044_MOESM3_ESM.xlsx-Sheet1-Unnamed_56
Genes (12): MMUT NEU1 PDE3B PDK4 PDPK1 PGM1 PMVK POU2F1 PPARD PPARGC1B PRKAG2 TRH

Column: 13020_2024_1044_MOESM3_ESM.xlsx-Sheet1-Unnamed_57
Genes (11): NEU3 OXCT2 PDK2 PGM2 PIK3CA POU2F2 PPARD PPARG PRDM16 PRKCB UCN

Column: 13020_2024_1044_MOESM3_ESM.xlsx-Sheet1-Unnamed_58
Genes (11): NEU4 PECR PGM3 PIK3CA PIK3R1 PPARGC1A PRKAA1 PTPN1 RASA3 RB1 UCP1

Column: 13020_2024_1044_MOESM3_ESM.xlsx-Sheet1-Unnamed_59
Genes (12): OGT PHKA1 PIK3R1 PIK3R2 PKLR PPA1 PPARGC1B PRKAA2 PYGL RETN RGS2 ZFP91

Column: 13020_2024_1044_MOESM3_ESM.xlsx-Sheet1-Unnamed_60
Genes (11): PHKB PKM PNPLA3 POFUT1 PPARA PPRC1 PRKAA1 PRKAG2 RAB4A RHOB RXRA

Column: 13020_2024_1044_MOESM3_ESM.xlsx-Sheet1-Unnamed_61
Genes (10): PHKG1 POFUT2 PPA1 PPARG PRKAA2 PTEN RETN RHOJ SCAP SFRP5

Column: 13020_2024_1044_MOESM3_ESM.xlsx-Sheet1-Unnamed_62
Genes (11): PHKG2 POMGNT1 PPARA PPARGC1A PPP1CA PRKAB1 RXRA SCARF1 SELL SESN1 SHH

Column: 13020_2024_1044_MOESM3_ESM.xlsx-Sheet1-Unnamed_63
Genes (11): PKLR POMT1 PPARG PRKAB2 PRKCG PTPN1 RXRB SGK1 SIRT1 SNAP23 SNX17

Column: 13020_2024_1044_MOESM3_ESM.xlsx-Sheet1-Unnamed_64
Genes (11): POMT2 PPARGC1A PRKACA PRKCI PRPS1 PYCARD RXRG SIRT2 SLC10A6 SNAP25 SOAT1

Column: 13020_2024_1044_MOESM3_ESM.xlsx-Sheet1-Unnamed_65
Genes (11): PRKAA1 PRKACB PRKCSH PRKCZ PRPS1L1 RBP4 SCD SIRT3 SLC19A2 SORL1 SREBF1

Column: 13020_2024_1044_MOESM3_ESM.xlsx-Sheet1-Unnamed_66
Genes (11): PRKAG1 PRL PRPS2 PTPN1 RELA SIRT1 SLC22A5 SRC SREBF1 ST3GAL1 STX4

Column: 13020_2024_1044_MOESM3_ESM.xlsx-Sheet1-Unnamed_67
Genes (11): PRKAG2 PTPN1 PYGL RBP4 RETN SLC22A5 SNTA1 SREBF1 SREBF2 ST3GAL2 STXBP1

Column: 13020_2024_1044_MOESM3_ESM.xlsx-Sheet1-Unnamed_68
Genes (9): PTPRF RBKS RPS6KB1 RXRA SLC27A1 SPHK1 ST6GAL1 STAB1 STXBP2

Column: 13020_2024_1044_MOESM3_ESM.xlsx-Sheet1-Unnamed_69
Genes (9): RAF1 RPE SCD SLC27A2 SPSB1 ST8SIA4 STAB2 TCF7L2 TGFB1

Column: 13020_2024_1044_MOESM3_ESM.xlsx-Sheet1-Unnamed_70
Genes (10): RETN RPIA SERPINE1 SLC27A3 SLC27A4 STARD3 STAT5A TNF TSC22D3 UGGT1

Column: 13020_2024_1044_MOESM3_ESM.xlsx-Sheet1-Unnamed_71
Genes (10): RPS6KA1 SDHA SLC27A1 SLC27A4 SLC27A5 STAT5B TM7SF2 TNFRSF1A TWIST1 UGGT2

Column: 13020_2024_1044_MOESM3_ESM.xlsx-Sheet1-Unnamed_72
Genes (10): RRAS SDHB SLC27A5 SLC2A1 SMARCD3 SOCS3 TBL1XR1 TRERF1 TRIB3 UCP1

Column: 13020_2024_1044_MOESM3_ESM.xlsx-Sheet1-Unnamed_73
Genes (9): RRAS2 SDHC SLC2A2 SRC SREBF1 TNF VAMP3 VDR VLDLR

Column: 13020_2024_1044_MOESM3_ESM.xlsx-Sheet1-Unnamed_74
Genes (8): SDHD SERPINE1 SOCS3 SREBF2 TGS1 TNFAIP3 VAPA WNT1

Column: 13020_2024_1044_MOESM3_ESM.xlsx-Sheet1-Unnamed_75
Genes (8): SHC1 SREBF1 STAT3 SUCLA2 TSC22D3 TXNIP VEGFA WNT10B

Column: 13020_2024_1044_MOESM3_ESM.xlsx-Sheet1-Unnamed_76
Genes (7): SLC2A1 SREBF2 SUCLG1 TLR4 UCP1 USP2 WNT5A

Column: 13020_2024_1044_MOESM3_ESM.xlsx-Sheet1-Unnamed_77
Genes (6): SOS1 STAT3 SUCLG2 TNF USP54 WNT5B

Column: 13020_2024_1044_MOESM3_ESM.xlsx-Sheet1-Unnamed_78
Genes (5): SREBF1 TALDO1 TNF TNFRSF1A VDR

Column: 13020_2024_1044_MOESM3_ESM.xlsx-Sheet1-Unnamed_79
Genes (5): TG TKT TNFRSF1B VLDLR XBP1

Column: 13020_2024_1044_MOESM3_ESM.xlsx-Sheet2-Unnamed_2
Genes (638): ABCA1 ABCG1 ACAA1 ACAA2 ACACA ACACB ACAD10 ACAD11 ACAD9 ACADM ACADS ACADSB ACADVL ACAT1 ACAT2 ACE ACLY ACO1 ACO2 ACOT1 ACOT7 ACOT8 ACOT9 ACOX1 ACOX2 ACOX3 ACSL1 ACSL3 ACSL4 ACSL5 ACSM3 ADARB1 ADCYAP1 ADCYAP1R1 ADIPOQ ADIPOR1 ADIPOR2 ADRB1 ADRB2 AEBP1 AFF1 AGA AGL AGRP AGT AK2 AKR1D1 AKT1 AKT2 AKT3 ALDH2 ALDOA ALDOC ALOX5 AMPD3 ANG ANGPTL4 ANKRA2 ANXA4 APOA1 APOA2 APOA5 APOB APOC3 APOD APOE APOF APOL1 APOL2 AQP1 AQP2 ARAF ARID5B ASPH ATF4 ATP5F1C ATRN AXIN1 B3GLCT B3GNT2 B3GNT3 B3GNT8 B4GALT1 B4GALT2 B4GALT3 B4GALT5 BCL2L1 BCL6 BDH1 BDH2 BDNF BMP2 BMP4 BMP7 BMPER BPGM BRAF C1GALT1 C1GALT1C1 C3 CALCR CAP1 CASP1 CASP3 CBL CCL2 CCL5 CCN2 CCND1 CCR2 CCR4 CCR5 CCR6 CD28 CD36 CD3E CDH13 CDK4 CDKN1A CDKN1B CEACAM1 CEBPA CEBPB CEBPD CEL CFD CHD9 CHUK CLPS CLU CNBP CNR1 CNTFR COL4A2 COLEC12 CPD CPE CPT1A CPT1B CPT1C CPT2 CRAT CREB1 CREB3 CREB3L4 CREBBP CRHR1 CRLF2 CROT CS CTLA4 CXCL16 CXCL8 CXCR3 CXCR4 CYB561 CYB5R3 CYP11A1 CYP27A1 CYP39A1 CYP51A1 DDIT3 DDIT4 DECR1 DECR2 DGAT1 DGAT2 DHCR24 DHCR7 DIRAS2 DKK1 DLAT DLD DLK1 DLST DOK1 DOK2 DOK3 DRD1 DRD2 DUSP1 DUSP14 DUSP4 E2F1 ECH1 ECHS1 ECI2 EDEM1 EDEM2 EDEM3 EDN1 EGR2 EHHADH EIF2B1 EIF4EBP1 ENO1 ENO2 ENO3 ENPP1 EP300 ERCC1 ERRFI1 ETFDH FABP1 FABP3 FABP4 FABP5 FABP6 FADS2 FAS FASN FBP1 FDFT1 FDPS FGF10 FGF2 FGR FH FKBP5 FOS FOSL2 FOXA2 FOXC2 FOXG1 FOXO1 FOXP3 FRS2 FRS3 FUCA1 FUCA2 FUT8 G6PC1 G6PC3 G6PD GAB1 GAL GALM GALNT1 GALNT10 GALNT11 GALNT12 GALNT2 GALNT3 GALNT4 GALNT6 GALNT7 GALNT9 GANAB GATA2 GATA3 GBE1 GCDH GCNT1 GCNT3 GDPD1 GH1 GH2 GHRL GHSR GK GLB1 GLP1R GLUL GNPTAB GNPTG GOT1 GPD1 GPD2 GPI GRB2 GRPR GSK3A GSK3B GYS1 GYS2 H6PD HADHA HAS2 HCRT HDLBP HES1 HEXA HEXB HIF1A HK2 HK3 HMGCL HMGCR HMGCS1 HMOX1 HNF1B HNF4A HNRNPLL HRAS HRH1 ICAM1 IDE IDH1 IDH2 IDH3A IDH3B IDH3G IDI1 IGF1 IGF1R IGF2 IGFBP1 IGFBP5 IKBKB IL12B IL18R1 IL1A IL1B IL1R1 IL1RN IL23R IL4 IL4R IL6 IL6R ILK INPPL1 INS INSIG1 INSIG2 INSL3 INSR IRS1 IRS2 IRS4 JAK2 JUN KLF10 KLF13 KLF15 KLF2 KLF3 KLF4 KLF9 KRAS LCAT LDLR LDLRAP1 LEPR LIPE LMNA LOX LPIN1 LPL LRP10 LRP12 LRP5 LRP6 LRPAP1 LTA4H MAN1A1 MAN1A2 MAN1B1 MAN1C1 MAN2A1 MAN2A2 MAN2B1 MANBA MAP2K1 MAPK1 MAPK14 MAPK3 MAPK8 MAPK9 MBTPS1 MCEE MDH1 MDH1B MDH2 ME1 MED1 MERTK MGAT1 MGAT2 MGAT3 MGAT4A MGAT4B MGAT5 MGAT5B MLXIPL MLYCD MMP9 MMUT MOGS MT1E MT2A MTOR MVD MVK NAGPA NAMPT NCK1 NCOA2 NCOA3 NCOA6 NCOR2 NDUFB6 NEU1 NEU3 NEU4 NEUROD1 NFKB1 NFKBIA NLRP3 NMB NMU NOS2 NPC1L1 NPY NR0B2 NR1H2 NR1H3 NR1H4 NR3C1 NRF1 NSDHL NSF NTRK2 NTSR1 OGDH OGT OLR1 OSBPL1A OSBPL5 OXCT2 PARP1 PC PCK1 PCK2 PCSK9 PDCD7 PDE3B PDGFRB PDHA1 PDHB PDK1 PDK2 PDK3 PDK4 PDP1 PDP2 PDPK1 PDPR PECR PER1 PER2 PFKL PGAM2 PGK1 PGLS PGM1 PGM2 PGM3 PHKA1 PHKB PHKG1 PHKG2 PIK3C2B PIK3CA PIK3CD PIK3R1 PIK3R2 PKLR PKM PLD1 PLEKHF1 PLTP PMVK PNPLA3 POFUT1 POFUT2 POFUT4 POMC POMGNT1 POMT1 POMT2 POU2F1 POU2F2 PPA1 PPARA PPARD PPARG PPARGC1A PPARGC1B PPP1CA PPRC1 PRDM16 PRKAA1 PRKAA2 PRKAB1 PRKAB2 PRKACA PRKACB PRKAG1 PRKAG2 PRKCB PRKCG PRKCI PRKCSH PRKCZ PRL PRPS1 PRPS1L1 PRPS2 PTEN PTPN1 PTPRF PYCARD PYGL RAB4A RAF1 RAMP3 RASA3 RB1 RBKS RBP4 RELA RETN RGS2 RHOB RHOJ RPE RPIA RPS6KA1 RPS6KB1 RRAS RRAS2 RXRA RXRB RXRG SCAP SCARF1 SCD SDHA SDHB SDHC SDHD SELL SERPINE1 SESN1 SFRP5 SGK1 SHC1 SHH SIGMAR1 SIRT1 SIRT2 SIRT3 SLC10A6 SLC19A2 SLC22A5 SLC27A1 SLC27A2 SLC27A3 SLC27A4 SLC27A5 SLC2A1 SLC2A2 SMARCD3 SNAP23 SNAP25 SNTA1 SNX17 SOAT1 SOCS3 SORL1 SORT1 SOS1 SPHK1 SPSB1 SRC SREBF1 SREBF2 SSTR2 ST3GAL1 ST3GAL2 ST6GAL1 ST8SIA4 STAB1 STAB2 STARD3 STAT3 STAT5A STAT5B STX4 STXBP1 STXBP2 SUCLA2 SUCLG1 SUCLG2 TALDO1 TBL1XR1 TCF7L2 TG TGFB1 TGS1 THRB TKT TLR4 TM7SF2 TNF TNFAIP3 TNFRSF1A TNFRSF1B TPI1 TRERF1 TRH TRIB3 TSC22D3 TWIST1 TXNIP UCN UCP1 UGGT1 UGGT2 UGP2 USP2 USP54 VAMP3 VAPA VDR VEGFA VLDLR WNT1 WNT10B WNT5A WNT5B XBP1 XDH ZFP36 ZFP91 ZHX3 ZNF281
